Paper: PMC7521735
Source: Rummagene, which extracts columns of genes from supplementary tables. Genes are given as human symbols even where the study used another organism, and not in the table's order.

Column: pone.0239367.s001.xlsx-NRF2_Gene_Biomarker-Gene
Caption: is available in Gene Expression Omnibus and ArrayExpress. The accession numbers are found in **S1 File**  Supporting information.Contains 1) list of genes that comprise the NRF2 biomarker, 2) evidence from ChIP-Seq studies for direct interactions between biomarker genes and NRF2, and 3) biosets examined in this study.(XLSX)  Click here for additional data file
Genes (140): ABCC2, HMGA2, FADS3, KLF3, SLC3A2, CPS1, PIK3AP1, C1S, PIK3C3, FAM117B, ASF1A, PNISR, MYH10, CABYR, ST6GAL1, PPFIBP2, DHRS3, GCLC, CFI, AKR1C1, FDXR, ALPK2, GLUD1, PAQR8, SLC7A11, SH3PXD2A, OAS1, LRBA, ELAPOR1, PDPK1, WWOX, ADM, USP16, STK16, TXN, PELO, TIA1, YTHDC1, LOC389831, TMEM70, PPIA, ABCB6, GOLT1B, PCYOX1, TMTC4, GPX8, C2CD2, POP4, B4GALNT1, TFPI, PTP4A2, ZNF746, NAV2, PDCD4, HNF4G, PNPLA4, GSR, CBR1, RRAGD, MARCKS, PODXL, TSKU, TALDO1, NREP, DOCK4, GLA, PCM1, ATP6V0B, ARHGAP18, SLC6A6, ZDHHC18, CADM1, DHTKD1, SSU72, HNRNPU, TRIQK, ST3GAL5, COBLL1, LZTFL1, CARHSP1, TXNRD1, UBQLN1, FAM162A, TASOR, ALAS1, RPS6KA3, EDC3, TACC1, AKR1B10, FRAS1, MAP3K20, SLC48A1, AKR1C3, CAPN10, TP63, SLC66A1, IVNS1ABP, SLC25A51, IL17RC, SPANXA1, STAMBP, PTGR1, BLOC1S4, SPSB1, ABHD2, POLR3C, EVA1A, CLN3, UACA, ADH5, HNMT, GCLM, MTPAP, FECH, FLRT3, NQO1, ZNF598, STARD4, PRRC2B, LARP6, NFIA, BCAN, RPS15A, CTNS, MPP3, MAP2, SRXN1, PTPRK, LTBP1, SCARB1, RRBP1, SH3BGR, ACSM3, AIFM2, DFFA, TBC1D8B, TBL1XR1, ZKSCAN1, ALDH7A1, ALCAM

Column: pone.0239367.s001.xlsx-ChIPseq_Annotation-gene_name
Genes (38): FDXR, ADH5, STK16, CTNS, PTGR1, FECH, TXN, ABCC2, AIFM2, PDPK1, FADS3, TXNRD1, ADM, ALDH7A1, PODXL, CBR1, SLC7A11, GSR, AKR1B10, GLA, B4GALNT1, GCLC, C1S, PNISR, TALDO1, GCLM, ALPK2, SSU72, IL17RC, CABYR, MPP3, POP4, PTP4A2, NQO1, HMGA2, AKR1C1, SLC3A2, AKR1C3
